Paper: PMC11951875
Source: Rummagene, which extracts columns of genes from supplementary tables. Genes are given as human symbols even where the study used another organism, and not in the table's order.

Column: sj-pdf-2-sci-10.1177_00368504251330019.pdf-5-Unnamed_0
Genes (35): POMT2, TMEM132E, MLXIP, ALG10, ARSB, FRMD6, FIBIN, PFKFB3, NCOR2, PTPN12, GSTCD, CORO1C, SLC25A21, ABR, UBASH3B, DNAJC14, SLC38A2, LRRIQ1, ACTG1, SAMD15, CAPRIN2, OR52B2, MRTFA, PTX3, ZNF583, ZNF708, PYGO1, GOLGA8K, PMEPA1, EMB, BTBD19, MYADM, SERPINB8, SPRING1, CEP290

Column: sj-pdf-2-sci-10.1177_00368504251330019.pdf-6-HIST2H3DP1
Genes (33): ZSCAN23, PNMA8A, CFAP251, TNFAIP6, SSC5D, RASA1, RSPO2, GTF2F1, MYOF, PHLDA3, PDGFC, APOBEC3C, AK7, TMA16, ZNF559-ZNF177, C12orf43, TRO, TBC1D1, TSLP, CFAP96, TPM4, OSBPL8, MSRB3, EML1, COL1A1, ADAM21, TCEAL8, CIBAR1, SPTLC2, PDLIM7, FLRT2, ANKRD7, RASAL2

Column: sj-pdf-2-sci-10.1177_00368504251330019.pdf-7-Unnamed_0
Genes (33): DHDH, GRIFIN, REG1A, TMPRSS4, SACK1E, FUT2, AGR3, EDN3, PLBD1, SLC30A4-AS1, SYTL5, SLC30A8, RFX6, KRTAP4-9, PCDH7, KCNB2, TBC1D3I, NBL1, COXFA4L3, HEPACAM2, CEL, SLC44A4, FAM3D, PLPPR4, CALCR, REG1B, DNAH3, CELA3B, GALNT7, TENM3, PHOX2B, PRSS3, SPINK4

Column: sj-pdf-2-sci-10.1177_00368504251330019.pdf-8-DQX1
Genes (26): BCL2L15, GNGT1, CSTB, MMP3, FOS, TCF24, SRD5A3, DPEP1, APOBEC1, PRR15, C19orf33, RGS16, RAPGEFL1, FREM3, KITLG, IQSEC2, TMEM92, SMIM31, ST6GALNAC1, TSPAN3, SCIN, AGTR2, ADRA2A, C11orf86, SLC6A20, SYNGR4
